Source: Rummagene, which extracts columns of genes from supplementary tables. Genes are given as human symbols even where the study used another organism, and not in the table's order.

Genes (12): ATN1, SLC24A2, ITPR3, FAM135A, CSMD1, WDR86, ZXDC, SLC2A12, GNL3, ITPKC, LRRC3, MDC1
Column: 40246_2017_Article_102.nxml--Ensembl_gene
Caption: the 542 Finnish controls (MAF < 0.2%, 95% Cl [0, 0.05%]), leaving us with **1**  A list of damaging (in silico) germline variants in PV patients detected by exome sequencing (three cases)ENSG00000070476ENSG00000111676ENSG00000160233ENSG00000163938ENSG00000137337ENSG00000096433ENSG00000082269ENSG00000146411ENSG00000187260ENSG00000183117ENSG00000155886ENSG00000086544

Paper: PMC5397753
